Paper: PMC2374472
Gene lists read by software from the paper's tables and supplementary files (Rummagene). Names were converted to human gene symbols, whatever the organism studied; row order is not kept.

Column: ar2367.nxml--Primer
Caption: Total RNA was isolated from cells with TRIzol reagent (Invitrogen, Carlsbad, CA, USA) [2**1**]  Primers used in the studyHO-1TLR2TLR4GAPDHTNF-αCD14MD-2
Genes (6): HMOX1, TLR2, LY96, TLR4, GAPDH, CD14
